Paper: PMC4466753
Gene lists read by software from the paper's tables and supplementary files (Rummagene). Names were converted to human gene symbols, whatever the organism studied; row order is not kept.

Column: pnas.1508224112.sd01.xls-Feuil1-Antigen
Caption: by the Biomedecine Agency (PFS13-007) was obtained. Cytometry methods and mAbs are detailed in **Dataset S1**
Genes (230): CD28, NT5E, DPP4, SIRPB1, CR2, KDR, IGLL1, IL12RB1, CD84, L1CAM, MCAM, IL2RG, CD4, NGFR, SELP, CD86, FCER2, PTPRC, FZD9, TNFRSF12A, CD27, CD53, CEACAM8, ICAM3, GYPC, NECTIN2, CR1, MET, NCR3, CDH5, PLAUR, CD52, IL7R, PTGDR2, ICOS, IL10RA, ALCAM, CXCR6, KLRK1, CD22, SELL, CEACAM5, CD1D, CD81, ANPEP, IL6R, CD163, TNFSF9, ATP1B3, CD209, SELE, CMKLR1, CCR7, BCAM, FAS, IFNGR1, TNFRSF1B, TNFRSF1A, CD244, CD276, PECAM1, TNFRSF18, SPN, CD5, ICAM1, PSG1, CXCR1, KIT, CD34, IL4R, TNFSF18, VCAM1, CCR5, CD55, CD68, CD226, LIFR, THY1, CD83, CXCR5, ITGA6, TFRC, ICAM2, CSF1R, CD80, TNFRSF10C, CD69, SEMA4D, CCR4, CD46, CD93, FASLG, RHCE, PTPRJ, GP9, CCR2, CD82, BSG, CD14, IGF1R, CD1A, CD72, CD70, GYPA, NECTIN1, ITGA1, CD79B, CD44, ITGA5, CD1B, LAMP2, ICOSLG, TLR2, PDCD1LG2, SIGLEC7, ABCB1, CCR3, CCR10, SLAMF7, TNFRSF4, MME, FCGR1A, CXCR3, ITGB4, PDCD1, ITGB2, IL3RA, TNFSF11, CD74, NCR1, CDCP1, CD151, FCRL5, CD101, VTCN1, CXCR4, ACKR3, IL9R, CD37, CD6, CD36, CD47, CD58, TLR6, SEMA7A, TNFRSF13C, IL2RB, TNFSF14, BST2, LILRA5, C5AR1, KIR3DL1, CD48, CD40, TSPAN7, ITGAE, CD274, INSR, CD99, SIGLEC1, TNFRSF9, CSF3R, B3GAT1, ENTPD1, LAMP1, FUT4, SDC1, CSF2RA, FLT3, CD247, LAIR1, CD33, GP5, CD24, CD9, IL6ST, TNFRSF10A, TNFRSF10B, PVR, THBD, TNFRSF25, FCAR, CD200, CD109, ABCG2, MUC1, LCP2, SELPLG, IL1R2, CCR1, NCR2, KIR2DS1, IL18R1, CCR9, SLAMF1, CD59, CD63, CD180, TNFRSF8, CD177, FZD4, SIRPG, TNFRSF11A, F3, ITGB3, ACE, KLRD1, CD19, MRC1, F11R, CCR6, CD40LG, CD164, TNFRSF14, CTLA4, IGF2R, TNFRSF13B, CD7, LRP1, TLR9, NRP1, FGFR4, KLRB1, ENPP3, TNFSF8, CD2, NCAM1, TNFSF13, LY9, CD38
